Paper: PMC9061712
Gene lists read by software from the paper's tables and supplementary files (Rummagene). Names were converted to human gene symbols, whatever the organism studied; row order is not kept.

Column: 41467_2022_30007_MOESM4_ESM.xlsx-Supplementary_Data_2-Unnamed_4
Caption: An overview of the analysis workflow is presented in Fig. **1**  Supplementary Data 1-16
Genes (193): IL6 APOLD1 TRIB1 CEBPA PLCG1 DCUN1D2 ARAP3 WNT4 TNS3 KLHL24 SH2B3 SLC38A4 PTGR2 ADGRG6 SLC38A1 NLRP13 KLHL29 PELO PTPDC1 MED9 JAG1 GPR20 XRN1 MSI2 PDE4B ACTL9 TENT4B SLC6A2 THEM5 PLCE1 TNFSF12-TNFSF13 ENPP2 FEZ2 KCNJ8 INSR KCNQ1 ONECUT1 L3MBTL3 TCF15 CABLES1 INS-IGF2 CDK6 KREMEN1 CCND1 MTNR1B NOS3 CRTC3 RORA CENPW NRIP1 KCNJ16 IGF2BP3 ITPR2 WSB1 MXI1 LPAR1 TBX20 PMFBP1 JARID2 ZNF469 PML DTL MTHFR PIM1 RPS6KA4 PTH1R ADM HMGA1 PAPPA2 ZBTB46 BCAR1 ATP8B1 JADE2 PTPRJ ESR1 WNT3A MAFB ACVR1C CRYAB PSMD2 SKP2 LSM3 PHF19 MYADML2 SND1 ABCC9 MLN ANK1 CELF2 UMODL1 GCLC ADCY5 KCNJ2 ASPSCR1 TENT5C INO80 SLC45A4 KL MCPH1 FLT1 PAPPA NMBR USF3 PLAG1 NKX6-3 GCK RAI1 NR2F2 PDE10A GLIS3 MIGA1 ARFGEF2 OR5B3 VGLL4 PLEKHA1 PTPN14 PHACTR4 MRPS22 DNMT1 DUSP1 YAP1 CAPRIN2 TET2 GADD45A EPAS1 ZFPM2 IGF1 RIPPLY3 RREB1 PIK3R1 ZBTB38 MAFF CSK HEATR5A COMMD7 IGFBP3 MLXIPL ADAM17 EBF1 PIM3 USH2A TSPAN14 ZNF512B SOCS5 HLA-C IL1B ZFHX4 CYP3A7-CYP3A51P ACTBL2 ATAD5 NLRP11 HNF1A ADRB1 PDX1 LIMS1 PPT2 UHRF1 TBX15 CDKAL1 GPSM1 SMAD3 FGD5 CREB3L1 PROX1 SIRAL2 FUT2 TCF7L2 SPRED1 G6PC2 FCGR3A GRB10 ARHGAP21 DAB2 STAT1 KCNAB1 ZFP36L2 TP53 ZNF783 HMGA2 LRIG1 MARCHF7 IGF1R ZNF628 ABCA3 PDE5A HAAO PABPC4L WT1 COL27A1 LMO1 STC2 SLC25A37 CNNM3

Column: 41467_2022_30007_MOESM4_ESM.xlsx-Supplementary_Data_3-Ensembl_Gene_ID; 41467_2022_30007_MOESM4_ESM.xlsx-Supplementary_Data_3-Gene_Symbol
Caption: An overview of the analysis workflow is presented in Fig. **1**  Supplementary Data 1-16
Genes (23): PLEKHA1 HEATR5A PSMD5 ADAM17 BTBD16 WNT3A SLC4A2 ARMS2 CTDNEP1 PURB SULT1A2 RANBP2 LPIN3 TBX20 GLS MIER1 H1-4 PRMT7 TUFM PDE6C FLT3 HTRA1 FES

Column: 41467_2022_30007_MOESM4_ESM.xlsx-Supplementary_Data_5-Ensembl_Gene_ID; 41467_2022_30007_MOESM4_ESM.xlsx-Supplementary_Data_5-Gene_Symbol; 41467_2022_30007_MOESM4_ESM.xlsx-Supplementary_Data_6-eQTL_Gene_Ensembl_ID; 41467_2022_30007_MOESM4_ESM.xlsx-Supplementary_Data_6-Gene_Symbol; 41467_2022_30007_MOESM4_ESM.xlsx-Supplementary_Data_10-Unnamed_3; and 1 more
Caption: An overview of the analysis workflow is presented in Fig. **1**  Supplementary Data 1-16
Genes (20): HEATR5A SULT1A2 H1-4 FLT3 TUFM PSMD5 RANBP2 CTDNEP1 PLEKHA1 ARMS2 GLS MIER1 WNT3A SLC4A2 HTRA1 FES BTBD16 PRMT7 ADAM17 TBX20

Column: 41467_2022_30007_MOESM4_ESM.xlsx-Supplementary_Data_7-Gene
Caption: An overview of the analysis workflow is presented in Fig. **1**  Supplementary Data 1-16
Genes (6): PLEKHA1 PRMT7 HTRA1 FES CTDNEP1 EIF5A

Column: 41467_2022_30007_MOESM4_ESM.xlsx-Supplementary_Data_11-A_Birthweight
Caption: An overview of the analysis workflow is presented in Fig. **1**  Supplementary Data 1-16
Genes (5): PLEKHA1 FES HTRA1 CTDNEP1 PRMT7

Column: 41467_2022_30007_MOESM4_ESM.xlsx-Supplementary_Data_14-Gene
Caption: An overview of the analysis workflow is presented in Fig. **1**  Supplementary Data 1-16
Genes (243): ITPR2 UQCC2 GCC2 CABLES1 KCNAB1 WNT3A P4HB DDC RASIP1 NRXN2 ACADS HTRA1 VTA1 CHST6 H4C2 ABCG1 LRRC45 GBA1 KLHL29 PREX1 CLDN7 INPP5E G6PC2 CENPW FAM184B LMO1 DLAT LEMD2 GPSM1 ARHGEF2 KL GPAT4 PLEKHA1 PTGR2 ZBTB7B RPS9 SCAMP2 PRRT4 H1-6 L3MBTL2 FGFR2 PLCE1 TCEA2 PDX1 TXNDC15 TP53INP2 CSK IGF1R HLA-E ADRB1 KLHL25 MICA BPIFA2 RXFP4 NT5C2 RORA HEATR3 LOXL2 TEKT1 AS3MT BIRC3 ABCB8 SSC5D PDE4B DNMT3B PIM3 DLG4 RPP21 SBK1 H4C4 MYADML2 ATG9B NR2F2 FCGR3A TFDP1 ADAM17 CDKN2D SCAP AKAP13 RFX6 ADPRHL1 PHETA1 LRIG1 PLA2G6 TRIM39 ZBTB38 SLAIN1 IL27 TSPAN14 FLCN CAMSAP1 MAFF KCNJ6 EDNRB STAT1 CLK2 SULT1A2 ANK1 FEZ2 XPNPEP1 ATP2A1 CFDP1 JADE2 TBX20 CCNP TET2 NOS3 NPEPL1 HKDC1 WNT7A CPSF3 ADCY7 ZNF512B SGF29 ASPSCR1 FES IKZF1 GPR19 TTLL13 CDK6 SIRAL2 SLC2A4 IL17REL YAP1 IL6 CTSW CD302 AKAP9 PLK2 USF3 ENTR1 LPIN3 SND1 ZNF783 PBX2 HSPA6 UBXN2A MSI2 TENT4B CLRN2 NUPR1 TCF19 HHEX SBF2 PRX ITGB1BP1 PTH1R PPP1R10 MXI1 PRMT7 MAT1A CNNM2 SLC7A6 VGLL4 SLC4A2 PDE8A ALG9 UHRF1 CARD9 AMZ1 LCORL DENND6B CCHCR1 SRGN ARLN APOBR CRTC3 LOC728743 HEATR5A ATAD5 YBX2 CABP1 APOLD1 ADGRG6 HCN3 CAPRIN2 GNA12 BAIAP2L2 MLN PDE5A SLC2A1 NFAM1 SLC45A4 CCDC12 GMEB1 PTCH1 FAM219B PLXNB2 GSN SH2B1 CYP11A1 ASH1L PRKAG2 NBEAL2 NOTUM MAMSTR PSORS1C1 SART1 IAH1 PROCR EIF3G SACK1C DCUN1D2 SMPD3 LHFPL2 SKP2 DUS1L TCF7L2 FABP2 MAP6D1 SEMA4B FUT2 SLC17A4 C22orf31 GPR20 KIF9 CYP1A2 STK39 POU5F1 PHF19 DAB2 LMAN1L DENND3 SULT1A1 TRNAU1AP SLC17A2 FSCN3 CYB5R3 GRB10 WBP1L CCDC33 ZBTB46 ESR1 COMMD7 CCDC88B ITM2B MPZ POLR2A IZUMO1 ALPK2 SLC9D1 MTHFR SUCLA2
